Paper: PMC9628273
Source: Rummagene, which extracts columns of genes from supplementary tables. Genes are given as human symbols even where the study used another organism, and not in the table's order.

Column: v1.xml-Table_1-Gene_symbol
Genes (9): RUNX1, SPI1, STAT6, STAT1, IRF1, STAT2, REL, IRF2, EGR3

Column: v1.xml-Table_1-Gene_symbol_1
Genes (9): VDR, NFE2, MAF, PPARG, E2F8, MYC, GFI1, MYB, EGR2

Column: v1.xml-Table_2-Isoform_level
Genes (10): IRF2, RUNX1, NFE2, GFI1, MYB, VDR, IRF1, STAT6, PPARG, STAT1

Column: v1.xml-Table_3-Gene_Symbol
Genes (9): PPARG, VDR, STAT1, STAT2, SPI1, STAT6, IRF1, EGR3, RUNX1
